Paper: PMC12606491
Gene lists read by software from the paper's tables and supplementary files (Rummagene). Names were converted to human gene symbols, whatever the organism studied; row order is not kept.

Column: jitc-13-11-s026.xlsx-MS4A1-gene
Genes (33): BTLA CARD11 CCL14 CCL21 CD1C CD22 CD247 CD27 CD274 CD3E CD79A CD96 CR2 CXCL13 FCER2 IL18R1 IL2RB IL7R ISG20 ITK KLRC1 KLRC2 KLRG1 KLRK1 LY9 MS4A1 PIK3CG SELE SELL SH2D1A SIGIRR SLAMF6 TNFSF10

Column: jitc-13-11-s029.xlsx-Sheet1-gene
Genes (11): CCL19 CCL21 CD27 CDH1 CLU CTSW CXCL13 ITK LY9 MS4A1 TNFRSF9
